Source: Rummagene, which extracts columns of genes from supplementary tables. Genes are given as human symbols even where the study used another organism, and not in the table's order.

Genes (20): OAT, PDHA1, GUSB, GCH1, HBA1, TTR, UROD, PKLR, LMNA, PAH, HBB, SOD1, GLA, CYB5R3, OTC, PRNP, ARSB, CD40LG, PAX6, HPRT1
Column: v1.xml-Table_1-Gene

Paper: PMC4712097
